Source: Rummagene, which extracts columns of genes from supplementary tables. Genes are given as human symbols even where the study used another organism, and not in the table's order.

Genes (59): CD27, CD274, CD276, CD28, CD40, CD40LG, CD70, CD80, CD86, CTLA4, EDA, EDA2R, EDAR, FAS, FASLG, HHLA2, ICOS, ICOSLG, LTA, LTB, LTBR, NGFR, PDCD1, PDCD1LG2, RELT, TMIGD2, TNF, TNFRSF10A, TNFRSF10B, TNFRSF10C, TNFRSF10D, TNFRSF11A, TNFRSF11B, TNFRSF12A, TNFRSF13B, TNFRSF13C, TNFRSF14, TNFRSF17, TNFRSF18, TNFRSF19, TNFRSF1A, TNFRSF1B, TNFRSF21, TNFRSF25, TNFRSF4, TNFRSF8, TNFRSF9, TNFSF10, TNFSF11, TNFSF12, TNFSF13, TNFSF13B, TNFSF14, TNFSF15, TNFSF18, TNFSF4, TNFSF8, TNFSF9, VTCN1
Column: fcell-09-695533.nxml--Symbol
Caption: data, including 13 well-defined B7-CD28 family costimulatory molecules and 46 TNFRSF family costimulatory molecules (**Table 2**)  Difference analysis and Cox analysis of costimulatory molecule genes in TCGA cohortCD27CD274CD276CD28CD40CD40LGCD70CD80CD86CTLA4EDAEDA2REDARFASFASLGHHLA2ICOSICOSLGLTALTBLTBRNGFRPDCD1PDCD1LG2RELTTMIGD2TNFTNFRSF10ATNFRSF10BTNFRSF10CTNFRSF10DTNFRSF11ATNFRSF11BTNFRSF12ATNFRSF13BTNFRSF13CTNFRSF14TNFRSF17TNFRSF18TNFRSF19TNFRSF1ATNFRSF1BTNFRSF21TNFRSF25TNFRSF4TNFRSF8TNFRSF9TNFSF10TNFSF11TNFSF12TNFSF13TNFSF13BTNFSF14TNFSF15TNFSF18TNFSF4TNFSF8TNFSF9VTCN1

Paper: PMC8381651
